Source: Rummagene, which extracts columns of genes from supplementary tables. Genes are given as human symbols even where the study used another organism, and not in the table's order.

Genes (37): BLOC1S3 CLTC CRAMP1 CTRL DDX21 DENND2B DNAJC5G EBF3 EPB41L3 ETHE1 GNL1 GNPAT HEBP1 HSD17B4 HSPA1B MAD1L1 METRNL MUCL3 NR1D1 NT5DC1 OLFM4 PBX1 PDX1 PSMD9 SCN8A SPRR1A SSH2 TMEM161A TMEM176B TMEM33 UBE2I USP7 UTP25 XRRA1 ZFP62 ZNF598 ZNF672
Column: 41598_2019_48916_MOESM2_ESM.xlsx-S2_All-Unnamed_6
Caption: hypermethylated (Fig. 1B). All CpGs with p-value < 0.0001 are listed in Supplementary Tables **S2**  Detaset 2

Genes (237): A1BG ABCC10 ACTC1 ACTR1A ADAMTSL2 ADGRL1 ADORA3 ADPRHL1 AGAP1 AGO2 AHCY AKAP19 ALPP ANKRD11 ANKRD37 AP3D1 APC ARHGAP21 ARID5A ATF7IP ATP13A3 ATP6V1G2 ATXN7L3 B3GLCT BAIAP2L1 BANP BARX2 BHLHA15 BICDL2 BLTP2 C1QTNF8 C1QTNF9B C1R C1orf198 C2 C6orf52 CACNA2D2 CASP9 CAV1 CCDC174 CD9 CDC16 CDC20 CDC50A CDK11B CEBPA CENPT CFAP184 CIMIP2C CLIP2 CLN8 CLU COPS9 COX4I1 COX8A CSMD1 CSNK2B CUTA CYP24A1 DCC DDO DDX52 DHX37 DNA2 DNAAF5 DNAH17 DNAJC5G DNMT3B DUX4 E2F5 EFNA2 EGR2 EMSY EPHB3 EPS8L1 EVPL FBLN1 FBLN7 FBXL15 FKBP5 FLRT2 FOXO3 FOXP1 FXYD5 FYN FZD4 GALNS GAPDHS GATA3 GPR141 GPR142 GPSM3 GRHL2 GRK1 GRM4 HGS HJURP HLA-DMA HLA-F HNRNPF HSD17B7 ICA1 ICAM1 ICAM2 IGDCC4 IGF1 IGFN1 INSIG1 INTS1 JAG2 JAKMIP3 JPH3 KATNAL1 KCNIP1 KDM2B KPNA6 KRT78 LARP1 LRIG3 LRP5 MAD1L1 MADD MAEL MAPKAPK2 METTL21C MFAP2 MICA MIER2 MPIG6B MRM1 MRPL33 MTMR6 MUC6 MUCL3 MX2 MYEOV MYL10 NCAN NCOA7 NCOR2 NEFL NEK2 NEURL3 NIPA2 NR2F1 OPCML PAPPA2 PAX6 PC PDE6B PDGFB PDGFRB PDIA5 PFKFB4 PGC PHC2 PITPNC1 PITRM1 PLB1 PLCH2 PPP1R14C PRDM11 PRDM16 PRKAR1B PRKCZ PRPF6 PSKH1 PSMB8 QTGAL RAET1G RANGAP1 RBL2 RBM44 RGS12 RNF216 RPH3A RPP25 RPSA RUBCNL SALL4 SCN2A SFRP1 SFXN2 SHISA7 SIPA1L1 SKI SLC16A8 SLC35D1 SLC43A2 SLC45A4 SLC9A3 SMARCD3 SNX8 SOX1 SP140 SPATA45 SPECC1 SPG7 SPRED2 SUN1 SUOX SYNGAP1 TAF5L TAOK3 TAPBP TBCD TH TMEFF2 TMEM128 TMEM209 TMEM79 TMEM89 TMSB10 TP73 TRIM27 TRIM65 TRIP13 TSGA10IP ULK1 UNG UNKL URI1 USP13 USP42 VENTX VPREB1 VTI1B WLS XKR8 ZCCHC14 ZFHX3 ZFPM1 ZMPSTE24 ZNF280A ZNF516 ZNF648 ZNF680
Column: 41598_2019_48916_MOESM2_ESM.xlsx-S3_Mele-Unnamed_6
Caption: hypermethylated (Fig. 1B). All CpGs with p-value < 0.0001 are listed in Supplementary Tables **S2**  Detaset 2

Genes (244): ABCF2 ABR ACAD8 ACBD3 ACOX3 ACSF3 ACTL7A ACTN1 ADAM33 ADCY2 ADGRD1 AFF1 AGRN AHDC1 AKT1S1 ALKAL2 ALOX12 ANK1 ANKRD50 AOX1 AP4B1 ARG2 ARHGAP27 ARRDC1 ATAD2 ATP9B BCL10 BCL9L BIK BIVM BOLL BRD2 BZW1 C10orf95 C11orf65 C12orf42 C1orf115 CAGE1 CAP1 CD19 CD34 CECR2 CELF4 CFAP46 CHLSN CHMP4B CILP CITED4 CLSTN1 CLTC CLVS2 CNOT4 COL18A1 COL6A2 COMMD10 COMMD4 CORO2B CRAMP1 CREB3 CST8 CTBP2 CTRL CUX1 CYB5D2 CYB5R3 CYP26B1 DALRD3 DCTN1 DDX21 DENND2B DNAJC28 ECM1 EIF4E3 ENPEP EPN1 ERC2 ETNK2 EXT2 F2RL3 FAS FBRSL1 FBXO46 FBXO48 FDX2 FOXD1 FRMD6 FURIN GABBR1 GALNT9 GALNTL6 GHRHR GLYAT GNAS GPAT4 GPI GPR160 GRM4 H2AC19 H3-4 HDAC4 HDGFL1 HERC2 HK3 HLA-DQB2 HMSD HS6ST1 IGFBP3 IL10RB IL21R INTS6 IRAG1 ITPA JUN KCNH2 KCTD3 KCTD5 KDF1 KIFC1 KRT23 KRT80 LDB1 LGALS1 LIF LILRB3 LIPT1 LMAN2 LPGAT1 LRP5 LRRCC1 LSMEM2 LUZP2 MAD1L1 MAD2L2 MAST1 METRNL MFHAS1 MMP15 MOCOS MON2 MPC2 MRGBP MRPS21 MSX1 MTSS1 NCAPD3 NFATC1 NKD1 NLN NR2F6 NSD2 NXPH1 NYNRIN OLA1 OR2H2 ORC4 OSGEP PADI1 PALM PAN2 PCDHGA4 PFKP PHACTR3 PHC1 PHF20 PICK1 PIEZO1 PIP5K1B PIPOX PITPNM3 PLK1 PLXNB2 PPARGC1A PPHLN1 PPM1M PRDM13 PRKCZ PRMT5 PROSER1 PRSS58 PTBP1 PTPRN2 RAB44 RACK1 RARA RASA3 RASL12 RB1 RBL2 RECQL5 RIMBP2 RNASE4 RORA RWDD3 RYR2 SDF2L1 SEMA3B SFT2D2 SH3BP2 SIRAL2 SLC20A1 SLC39A4 SOX17 SPDEF SPTBN1 SRPK2 SSBP3 STK35 SUSD2 SYCE1L SYDE1 SYT10 TBCD TCF3 THRA TMCO4 TMEM131L TMEM132C TMEM161A TMEM217 TNFRSF10D TOR4A TRA2A TRAPPC1 TRIM31 TSPAN12 TSSK1B TUBB3 UBTD2 UNC5D WDR82 WDR88 ZBTB22 ZBTB32 ZBTB46 ZDHHC14 ZFP36L1 ZIC5 ZNF24 ZNF248 ZNF276 ZNF311 ZNF565 ZNF827 ZZEF1
Column: 41598_2019_48916_MOESM2_ESM.xlsx-S4_Female-Unnamed_6
Caption: hypermethylated (Fig. 1B). All CpGs with p-value < 0.0001 are listed in Supplementary Tables **S2**  Detaset 2

Genes (33): AMMECR1L BOLL BRD2 DDX21 DENND2B EBF3 GNPAT HMGA1 HSD17B4 HSPA1B MAD1L1 MRFAP1 MUCL3 MYOG NR1D1 NT5DC1 OR4K13 PAX7 PCDHA2 PCDHB14 PRKAG2 RGS9 RHOV SFMBT1 SPRR1A TMEM161A TMEM259 TMEM33 TMEM43 TSLIG3A ZBTB9 ZFP62 ZNF598
Column: 41598_2019_48916_MOESM2_ESM.xlsx-S5_All_3G-Unnamed_6
Caption: hypermethylated (Fig. 1B). All CpGs with p-value < 0.0001 are listed in Supplementary Tables **S2**  Detaset 2

Genes (443): ABCC10 ABLIM2 ACOX3 ACTN1 ACTR1A ACTRT2 ACVRL1 ADAD1 ADAMTSL2 ADCY7 ADORA3 ADPRHL1 AFAP1 AFAP1L2 AGAP1 ALKBH5 ALPP ANGPTL2 ANKRD11 ANKRD37 ANKRD39 AP1B1 AP3D1 APC ARFGAP3 ARHGAP22 ARID5B ARMC7 ARMH3 ATF7IP ATP11A ATP1B1 ATP2A3 ATP6V1G2 ATXN7L3 B3GLCT BAIAP2 BAIAP2L1 BANP BARX2 BEGAIN BHLHA15 BICDL2 BLTP2 BMERB1 BSDC1 BTBD2 BTF3 BUD13 C1QTNF8 C1QTNF9B C1orf159 C1orf198 C1orf87 C2 C2CD4C C6orf52 CA4 CACNA1A CACNA1G CACNA1I CAMK1 CAPZB CASP9 CASR CASZ1 CAV1 CD1D CD48 CD9 CDRT15 CDYL CEBPA CELSR2 CENPC CENPT CFAP161 CFAP184 CFAP44 CHST15 CIMIP2C CLIP2 CLN8 CLU CLXN CMTM5 COL11A2 COL14A1 COL4A1 COL6A6 COMMD4 COPS9 CORO6 COX8A CRABP1 CRTAP CSF1 CSMD1 CSMD3 CSNK2B CTNND1 CUTA CYP24A1 DAB2IP DAND5 DAZAP1 DAZAP2 DCHS2 DDAH2 DDO DDX52 DENND3 DGKD DGUOK DHX37 DIP2C DLL1 DNAAF5 DNAH17 DNAJB6 DNAJC5G DNASE1L2 DNM1 DNMT3A DNMT3B DUSP22 DUSP6 E2F5 EDAR EFNA2 EGR2 EIPR1 ELK4 EML4 EML6 ENTR1 EPHA6 EPHB3 EPHX4 ETNK1 EVPL EXOSC4 FBLN7 FBXL15 FBXL3 FBXO44 FGD5 FGF19 FKBP14 FLRT2 FOXD2 FOXJ1 FOXO3 FUT1 FXYD5 FYN FZD4 GAK GALNS GAPDHS GATA3 GFOD1 GGACT GIMAP6 GNB5 GPBP1 GPR141 GPR37L1 GPSM3 GPX6 GRK1 GRK4 GRM4 GRM8 GRTP1 GSTM2 GTF2A1L HCFC1R1 HDAC4 HGS HHAT HJURP HMBS HMG20A HNRNPM HOXC4 HRAS HS6ST1 HSBP1L1 ICA1 ICAM1 IGDCC4 IGF2 IGFN1 INS-IGF2 INSIG1 INTS15 ISG15 JAG2 JMJD8 KANK2 KCNIP1 KDM2B KIAA0825 KIAA0930 KIAA1549 KIAA2013 KIF19 KLF1 KNSTRN KPNA6 LAMP1 LDLRAD4 LFNG LMTK1 LOC728743 LPCAT1 LRP5 LRRC73 LRRC74A LRRFIP2 LRWD1 LTAP1 LURAP1 MAD1L1 MADD MAML3 MAP1LC3C MAP4K4 MAPKAPK2 MBP MCRIP1 MCUR1 METTL14 METTL21C MFAP2 MICA MIER2 MOB3A MRGPRG MRPS18B MTA1 MTIF3 MTMR6 MUC5B MUC6 MUCL3 MX2 MYEOV MYH9 MYL10 MYO1C NACAD NCAN NCK2 NDUFAB1 NEFL NFASC NFATC1 NGEF NKAPD1 NNT NOC2L NPB NUDT1 NXN NXT1 OAZ1 OLA1 OPA3 OPCML OSCP1 P4HA2 PAOX PAPPA2 PAX6 PCNX4 PCOLCE PDE6B PDGFB PDGFRB PFKFB4 PGAM1 PGC PHC2 PITRM1 PKHD1 PLCB2 PLCH2 PLEKHN1 POR PPFIA4 PPM1L PPP1R14C PPP1R14D PPP2R2C PRDM11 PRDM16 PRKAR1B PRKCZ PRLHR PRPF18 PRPF19 PRPF6 PRR18 PSKH1 PSMA1 PSMA8 PSMB8 PTGFRN PTPRE PTPRN2 QTGAL RABL6 RAI1 RASA3 RBFOX1 RBM44 RDM1 RFLNA RFX2 RGS12 RIMBP2 RIPK4 RNF182 RNF216 RNF222 RPH3A RPP25 RPS6KA2 RPTOR RRAS2 RUBCNL RXYLT1 SALL4 SBK1 SCN2A SCRIB SECTM1 SEMA5B SETD1B SETD7 SFRP1 SH3BP4 SHD SHISA7 SIPA1L1 SKI SLC16A3 SLC16A8 SLC26A8 SLC30A2 SLC35D1 SLC35E3 SLC43A2 SLC45A1 SLC45A4 SLC9A3 SLX4 SMARCD3 SMDT1 SNAI2 SNX8 SORCS2 SOX1 SPATA45 SPG7 SRP19 STING1 STK35 STUB1 SUN1 SYNGAP1 TAPBP TARBP1 TBCD TBKBP1 TBX2 TCF7L2 TFF3 TH THEMIS2 TLL2 TMCC2 TMEM128 TMEM129 TMEM79 TMEM89 TMPRSS13 TMSB10 TP73 TPSG1 TRIB2 TRIM27 TRIM65 TRMT44 TSGA10IP TSKS TSLIG3B TTPAL TUBA1C TUBGCP3 TUBGCP6 UBE2E1 UBE2I ULK1 UNC5B UPF1 URI1 UVSSA VGLL4 VPREB1 VSTM2B VTI1B WARS2 WDR90 WDR97 WLS WWP2 XKR8 XPA YJEFN3 YPEL3 ZBED2 ZBTB20 ZCCHC14 ZFAND6 ZFHX3 ZFPM1 ZMAT3 ZMIZ1 ZMPSTE24 ZMYM4 ZNF251 ZNF280A ZNF628 ZNF648 ZNF681 ZNF74 ZNF777 ZNF79 ZSWIM4 ZZEF1
Column: 41598_2019_48916_MOESM2_ESM.xlsx-S6_Male_3G-Unnamed_6
Caption: hypermethylated (Fig. 1B). All CpGs with p-value < 0.0001 are listed in Supplementary Tables **S2**  Detaset 2

Genes (203): ABR ACAD8 ACBD3 ACSF3 ACTN1 ADCY2 AGRN AIP AKT1S1 ALKAL2 ANAPC16 ANKRD50 AP3B1 AP5M1 ARG2 ARHGAP27 ARHGAP28 ATXN7L1 BBS1 BBS9 BCL10 BIVM BOLL BRD2 BRSK1 BRSK2 BTNL2 C11orf65 C12orf42 C1orf115 CA13 CAGE1 CAP1 CD82 CDC42EP3 CDH22 CECR2 CELF4 CENPL CHMP4B CHRNB3 CLTC CNOT4 CNPY1 COL18A1 COMMD10 CRAMP1 CST8 CTNNBIP1 CYB5D2 DCTN1 DDX21 DENND2B DLG4 DNAJC28 EIF4E3 ELOVL4 ERC2 F2RL3 FAS FAT3 FBRSL1 FCGRT FEZ2 FFAR4 FOXD1 FOXRED1 FRMD6 FURIN GALNT9 GALNTL6 GAS7 GHRHR GLYAT GPAT4 GPR160 GRM4 GUSB GZMH H2AC19 HELZ2 HK3 HLA-DQB2 HMSD HNRNPDL HRK IFT172 IL10RB IL21R INPP5A ITPA ITPKA JAKMIP3 KANK1 KCNH2 KCNQ1 KCTD3 KCTD5 KLC2 LGALS1 LILRB3 LPGAT1 LRPAP1 LSMEM2 LUZP2 MAD1L1 MAD2L2 MAST1 MCM10 METRNL MLLT3 MMP15 MOSPD3 MRGBP MRPS21 MSI2 MTSS1 MYEF2 NCKIPSD NCOA5 NINL NKG7 NLN NR2F6 NR4A1 NR4A3 NYNRIN OR2H2 OR2J3 PAX3 PCDHGA4 PCLO PFKP PHACTR3 PIEZO1 PITPNM3 PLEC PLEKHG5 PPM1M PRDM15 PRKCZ PROSER1 PRSS58 PTBP1 PTPRN2 RAMAC RAPGEF6 RASA3 RASL12 RBL2 RECQL5 RHOV RIMBP2 RRAGC RSBN1L RWDD3 SAMD12 SCAND3 SDF2L1 SEMA3B SFT2D2 SLC30A5 SLC39A4 SNX25 SNX29 SPTBN1 SRPK2 SSH2 STK35 SUSD2 SYCE1L SYNE3 SYT10 TBX5 THBS2 THRA TLR10 TMEM131L TMEM132C TMEM161A TNFRSF10D TRA2A TRAPPC1 TSPAN12 TSSK1B TTC23 TUB TUBB3 UACA UBL3 UBTD2 UNC5D WDR19 WDR82 ZBTB22 ZBTB32 ZBTB46 ZBTB9 ZFP36L1 ZNF24 ZNF311 ZNF529 ZNF827
Column: 41598_2019_48916_MOESM2_ESM.xlsx-S7_Female_3G-Unnamed_6
Caption: hypermethylated (Fig. 1B). All CpGs with p-value < 0.0001 are listed in Supplementary Tables **S2**  Detaset 2

Paper: PMC6710292
